Gene lists read by software from the paper's tables and supplementary files (Rummagene). Names were converted to human gene symbols, whatever the organism studied; row order is not kept.

Genes (7): AIM2, CASP1, GAPDH, IL18, NLRC4, NLRP1, NLRP3
Column: fimmu-09-01197.nxml--Gene
Caption: Correlations between the mRNA levels of NLRP3, NLRP1, NLRC**4**  Correlation between NLRP3, NLRP1, NLRC4, absent in melanoma 2 (AIM2), ASC, caspase-1, IL-1β, and IL-18 expression in the CON groupNLRP3PNLRP1NLRC4AIM2ASCCaspase-1IL-1βIL-18

Genes (6): AIM2, IL18, NLRC4, NLRP1, NLRP3, OCA2
Column: fimmu-09-01197.nxml--Unnamed_0

Paper: PMC5994487
